Paper: PMC11341321
Gene lists read by software from the paper's tables and supplementary files (Rummagene). Names were converted to human gene symbols, whatever the organism studied; row order is not kept.

Column: mmc3.xlsx-Sheet1-Unnamed_1; mmc3.xlsx-Sheet3-Unnamed_5
Genes (10): BCL2L1 CASP3 EGFR HIF1A HSP90AA1 MMP9 PTGS2 SRC TP53 VEGFA

Column: mmc3.xlsx-Sheet3-Common_name
Genes (380): ABCB1 ABCC1 ABCG2 ABL1 ACE ACE2 ACHE ACP3 ADORA1 ADORA2A ADORA3 AGTR1 AGTR2 AHR AKR1B1 AKR1B10 AKR1C1 AKR1C2 AKR1C3 AKR1C4 AKT1 ALK ALOX12 ALOX15 ALOX5 ALPG ALPL AMY1A ANPEP AOC1 AOC3 APEX1 APP AR ARG1 ASF1A AURKA AURKB AVPR2 AXL BACE1 BCHE BCL2 BCL2L1 BRAF CA1 CA12 CA13 CA14 CA2 CA3 CA4 CA5A CA5B CA6 CA7 CA9 CALM1 CAMK2B CAPN1 CAPN2 CASP1 CASP3 CBR1 CCR2 CDC25A CDC25B CDK1 CDK2 CDK6 CDK9 CES1 CES2 CFTR CHEK1 CHRM1 CHRNA4 CHRNA7 CISD1 CLK1 CLK2 CLK4 CMA1 CNR1 COMT CPA1 CPA3 CSNK1A1 CSNK1D CSNK2A1 CTSB CTSG CXCL8 CXCR1 CYP11B1 CYP11B2 CYP19A1 CYP1A2 CYP1B1 CYP24A1 CYP26A1 CYP26B1 CYP2A6 CYP2C19 CYP3A4 DAGLA DAGLB DAO DAPK1 DCTPP1 DDO DHODH DNM1 DNPEP DPP4 DRD1 DRD2 DRD3 DRD4 DRD5 DUSP1 DUSP3 DYRK1A DYRK1B EDNRA EDNRB EGFR EGLN1 EGLN3 ELANE EPHX2 ERBB2 ERCC5 ERN1 ESR1 ESR2 ESRRA ESRRB F2 F9 FABP2 FABP3 FABP4 FBP1 FEN1 FFAR1 FLT3 FOLH1 FTO FUCA1 FYN GBA1 GCGR GDA GLO1 GPR35 GRIK1 GRK2 GRM4 GRM5 GSK3B GSTA1 HCAR2 HCAR3 HDAC4 HIF1A HMGCR HRH1 HRH2 HRH3 HRH4 HSD11B1 HSD17B1 HSD17B2 HSD17B3 HSP90AA1 HSPA1A HTR1A HTR1B HTR1D HTR1E HTR2A HTR2B HTR2C HTR4 HTR5A HTR6 HTR7 IDE IGF1R INSR JAK2 JAK3 KAT2B KDM1A KDM2A KDM3A KDM4A KDM4B KDM4C KDM4D KDM4E KDM5B KDM5C KDM6B KDR KIF11 KISS1R KMO LAP3 LCK LIG1 LSS MAOA MAOB MAP2K1 MAP3K8 MAPK14 MAPT MB MDM2 MET METAP2 MGMT MIF MKNK1 MKNK2 MMP12 MMP13 MMP2 MMP3 MMP8 MMP9 MPG MPO MTNR1A MTNR1B MYLK NAE1 NAT1 NEK6 NFKBIA NOS1 NOS2 NOS3 NOTUM NOX4 NR1H2 NR1H3 NR1H4 NUAK1 OPRK1 OPRL1 OPRM1 PAM PARP1 PARP10 PARP15 PARP2 PDE1B PDE5A PDE9A PGF PGR PHF8 PIK3CG PIM1 PIM3 PKN1 PLA2G10 PLA2G1B PLA2G2A PLA2G4A PLA2G5 PLAA PLAU PLEC PLG PLK1 PNMT PNP POLA1 POLB PPARA PPARD PPARG PRKACA PRKCA PRKCD PRKDC PRSS1 PRSS3 PSMB2 PTGDR PTGDR2 PTGER1 PTGER2 PTGER3 PTGER4 PTGES PTGES2 PTGFR PTGIR PTGS1 PTGS2 PTK2 PTPN1 PTPRA PTPRC PTPRG PTPRS PYGL QDPR RAF1 RARG RELA REN RET ROCK1 ROCK2 RPS6KA3 RPS6KA5 RXRA RXRB RXRG S1PR1 S1PR2 S1PR3 SERPINE1 SHBG SIRT2 SIRT3 SLC13A5 SLC18A3 SLC1A2 SLC22A12 SLC37A4 SLC5A7 SLC6A2 SLC6A3 SLC6A4 SLCO1B1 SORT1 SRC SRD5A2 ST6GAL1 SYK TAAR1 TACR1 TACR2 TAS2R31 TBXA2R TBXAS1 TDO2 TDP1 TDP2 TERT TGM2 TH THRA THRB TMPRSS11D TNKS TNKS2 TOP1 TOP2A TP53 TPMT TRPA1 TRPM8 TRPV1 TTR TYMP TYMS TYR UPP1 VEGFA WDR5 WEE1 XDH

Column: mmc4.xlsx-supplementary_table_3-The_target_of_blood_components_of_DZGP
Genes (239): ABL1 ACE2 ACHE ACP3 ADORA1 AGTR1 AGTR2 AKR1B10 AKR1C1 AKR1C2 AKR1C4 ALK ALPG AMY1A AOC3 APEX1 APP ARG1 ASF1A AURKA AURKB AVPR2 BACE1 BCHE CA1 CA12 CA13 CA14 CA3 CA4 CA5A CA5B CA6 CA7 CA9 CALM1 CAMK2B CAPN1 CAPN2 CDC25A CDC25B CDK1 CDK9 CES1 CES2 CHEK1 CHRM1 CISD1 CLK1 CLK2 CLK4 CMA1 CPA1 CPA3 CSNK1A1 CSNK1D CSNK2A1 CYP11B1 CYP11B2 CYP1B1 CYP24A1 CYP26A1 CYP26B1 DAGLA DAGLB DAO DAPK1 DCTPP1 DDO DNM1 DNPEP DRD2 DRD3 DRD4 DRD5 DUSP3 DYRK1A DYRK1B EDNRA EDNRB EGLN1 EGLN3 ERCC5 ERN1 ESRRB F9 FABP2 FABP3 FABP4 FEN1 FFAR1 FOLH1 FTO FUCA1 FYN GBA1 GCGR GDA GLO1 GPR35 GRIK1 GRM4 GRM5 GSK3B GSTA1 HCAR2 HCAR3 HRH1 HRH3 HSD17B1 HSD17B2 HSD17B3 HSPA1A HTR1B HTR1D HTR1E HTR2B HTR2C HTR4 HTR5A HTR6 HTR7 IDE INSR KAT2B KDM1A KDM2A KDM3A KDM4A KDM4B KDM4C KDM4D KDM4E KDM5B KDM5C KDM6B KIF11 KISS1R LAP3 LIG1 LSS MAOB MAP2K1 MAPT METAP2 MGMT MKNK1 MKNK2 MPG MTNR1A MYLK NAE1 NAT1 NOTUM NOX4 NR1H2 NR1H3 NR1H4 NUAK1 OPRK1 OPRL1 PAM PARP10 PARP15 PARP2 PDE1B PDE5A PDE9A PHF8 PIM1 PIM3 PKN1 PLA2G5 PLAA PLEC PLK1 POLA1 POLB PPARD PRKACA PRKCA PRKDC PRSS1 PRSS3 PSMB2 PTGDR PTGDR2 PTGER1 PTGER2 PTGER3 PTGES2 PTGFR PTGIR PTPN1 PTPRA PTPRG PTPRS PYGL RAF1 RARG REN RET ROCK1 RPS6KA3 RPS6KA5 RXRA RXRB RXRG S1PR2 S1PR3 SIRT2 SIRT3 SLC13A5 SLC18A3 SLC1A2 SLC5A7 SORT1 SRD5A2 ST6GAL1 TAAR1 TACR2 TAS2R31 TBXA2R TDO2 TDP1 TDP2 THRA THRB TMPRSS11D TNKS TNKS2 TOP1 TOP2A TRPA1 TRPM8 TYMP UPP1 WDR5 WEE1

Column: mmc4.xlsx-supplementary_table_3-The_target_of_RA-related
Genes (1280): A2M ABCC2 ABCC3 ABCC4 ABCC5 ABCC8 ABCC9 ABHD16A ABHD2 ACAN ACKR3 ACP1 ACP5 ACTA2 ADA ADA2 ADAD1 ADAM10 ADAM15 ADAM17 ADAMTS12 ADAMTS4 ADAMTS5 ADAMTS7 ADAR ADGRE5 ADH1A ADH1B ADIPOQ ADM ADRA1D ADRB1 ADRB2 ADRB3 AFF3 AGER AHSG AICDA AIF1 AIM2 AIRE AKAP1 AKT2 ALB ALDH1L1 ALDH2 ALDH3A1 ALDOA ALG10B ALOX12B ALOX15B ALOX5AP ALPP AMPD1 ANGEL2 ANGPT1 ANGPT2 ANGPTL4 ANK1 ANKH ANKRD55 ANXA1 ANXA2 ANXA3 ANXA5 APLN APOA1 APOB APOE APOH APOM APRT ARAP1 ARHGAP9 ARHGEF3 ARID5B ARL15 ARL4C ARPP21 ASAH1 ASPN ATF2 ATG16L1 ATG5 ATIC ATM ATP1A2 ATP2A1 ATRIP ATXN2 B2M B3GAT1 B3GNT2 B3GNT9 BACE1 BACH2 BAG6 BAIAP2L1 BAK1 BANK1 BAX BCL2A1 BCL2L11 BCL6 BDKRB1 BDKRB2 BDNF BGLAP BGN BIRC5 BLK BLTP1 BMP2 BMP4 BMP5 BMP6 BMP7 BPGM BPI BRD2 BSG BST1 BTK BTLA BTNL2 BUB1 C1QA C3 C4A C4B C5 C5AR1 CACNA1A CACNA1C CACNA1G CACNA1H CACNB1 CALCA CALCR CALCRL CALD1 CALR CAMK2B CAMLG CAMP CAP2 CAPG CARD10 CARD14 CARD8 CARD9 CASP10 CASP7 CASP8 CASP9 CAST CASZ1 CAT CAV1 CAV2 CCHCR1 CCL1 CCL11 CCL13 CCL15 CCL17 CCL18 CCL19 CCL2 CCL20 CCL21 CCL22 CCL26 CCL3 CCL3L1 CCL4 CCL5 CCL7 CCL8 CCN1 CCN2 CCN4 CCN6 CCR1 CCR3 CCR4 CCR5 CCR6 CCR7 CCRL2 CD101 CD109 CD14 CD163 CD19 CD1A CD1D CD2 CD200R1 CD209 CD22 CD226 CD244 CD247 CD27 CD274 CD276 CD28 CD34 CD36 CD38 CD3E CD4 CD40 CD40LG CD44 CD5 CD55 CD58 CD59 CD68 CD69 CD70 CD79A CD80 CD81 CD83 CD84 CD86 CD8A CDC42SE2 CDCP1 CDH11 CDK4 CDKN1A CDKN2A CDKN3 CEACAM8 CEBPB CECR2 CELA1 CEMIP CENPB CFB CFH CFI CFLAR CHD7 CHI3L1 CHI3L2 CHRM2 CHRM3 CHRNB2 CHRNG CHST11 CHUK CIITA CILP CISH CLEC12A CLEC16A CLU CNR2 COCH COG6 COL10A1 COL11A1 COL11A2 COL1A1 COL1A2 COL2A1 COL5A1 COL5A2 COL9A1 COL9A2 COL9A3 COMP COPA COX5A COXFA4L2 COXFA4L3 CP CPT2 CR1 CR2 CREB1 CRH CRP CRTAM CSF1 CSF1R CSF2 CSF2RA CSF3 CSK CSN1S1 CST3 CTLA4 CTNNA3 CTSD CTSK CTSL CTSS CX3CL1 CX3CR1 CXCL1 CXCL10 CXCL11 CXCL12 CXCL13 CXCL16 CXCL2 CXCL5 CXCL6 CXCL9 CXCR2 CXCR3 CXCR4 CXCR5 CXCR6 CYBC1 CYCS CYP17A1 CYP1A1 CYP21A2 CYP2B6 CYP2C8 CYP2C9 CYP2D6 CYP2E1 CYP2J2 CYP2U1 CYP4A11 CYP4F2 CYP4F3 CYP4F8 DBH DCLRE1C DCN DDC DDIT4 DDR2 DDX39B DDX6 DEK DHFR DKK1 DLG1 DLGAP5 DNASE1 DNASE1L3 DNASE2 DNMT1 DNMT3A DNTT DPEP1 DUSP22 EBI3 EBP EDN1 EEF1A1 EGF EGR1 ELANE ELAVL1 ELMO1 ELMO2 ELN ELP1 ENG ENO1 ENO2 ENPP1 ENPP2 ENTPD1 EP300 EPCAM EPHB2 EPM2A EPO ERAP1 ERAP2 ERBB3 ERBB4 ETS1 ETS2 EZH2 EZR F13A1 F2RL1 F3 F5 FADD FADS1 FAH FAM107A FAM167A FAM3A FAP FAS FASLG FBN1 FCAR FCER2 FCGR1A FCGR2A FCGR2B FCGR2C FCGR3A FCGR3B FCGRT FCN1 FCN2 FCN3 FCRL3 FGF1 FGF13 FGF2 FGFR1 FGFR2 FGFR3 FHL1 FKBP11 FKBP5 FLG FLI1 FLNB FLT1 FLT4 FMOD FN1 FOLR2 FOS FOXJ1 FOXO1 FOXO3 FOXP3 FPGS FPR2 FRG2C FRZB FSTL1 FTCD FTH1 G6PC1 G6PD GALM GALNT5 GAPDH GART GAS6 GATA3 GATA4 GBA1 GBP5 GC GCH1 GDF5 GGH GGT1 GHRL GHSR GIN1 GJB6 GLA GNAQ GNAS GOLGB1 GOLM1 GOT1 GP1BB GPI GPRC5A GPSM3 GPT GPX1 GPX3 GRIN1 GRIN2A GRK6 GRN GSDME GSN GSR GSTM1 GSTP1 GSTT1 GSTZ1 GTF2I GUSB GZMA GZMB H2AC18 HAAO HAMP HAPLN1 HAS1 HAS2 HAVCR1 HAVCR2 HCLS1 HCN4 HDAC1 HDAC9 HFE HGD HGF HJV HK2 HLA-A HLA-B HLA-C HLA-DMA HLA-DMB HLA-DOA HLA-DPA1 HLA-DPB1 HLA-DQA1 HLA-DQA2 HLA-DQB1 HLA-DQB2 HLA-DRA HLA-DRB1 HLA-DRB4 HLA-DRB5 HLA-E HLA-G HMGB1 HMGB2 HMOX1 HNRNPA2B1 HNRNPC HORMAD1 HOXD10 HOXD11 HOXD13 HP HPD HPGDS HPRT1 HPX HRH4 HS6ST3 HSP90AB1 HSPA4 HSPA5 HSPA8 HSPD1 HSPG2 HTR3A HTRA1 IAPP IBSP ICA1 ICAM1 ICAM2 ICAM3 ICOS ICOSLG IDO1 IFI16 IFIH1 IFNA1 IFNA2 IFNB1 IFNG IFNGR1 IFNGR2 IFNL1 IGF1 IGF2 IGFBP1 IGFBP3 IGK IKBKB IKBKE IKBKG IKZF3 IL10 IL10RA IL10RB IL11 IL12A IL12B IL12RB1 IL13 IL15 IL15RA IL16 IL17A IL17B IL17C IL17D IL17F IL17RA IL17RC IL18 IL18BP IL18R1 IL18RAP IL19 IL1A IL1B IL1R1 IL1R2 IL1RAP IL1RAPL2 IL1RN IL2 IL20 IL20RB IL21 IL21R IL22 IL22RA1 IL23A IL23R IL24 IL26 IL27 IL27RA IL2RA IL2RB IL3 IL32 IL33 IL33R IL34 IL36A IL36B IL36G IL36R IL36RN IL37 IL38 IL4 IL4R IL5 IL6 IL6R IL6ST IL7 IL7R IL9 IMPDH2 INPP5E INS IRAK1 IRAK3 IRAK4 IREB2 IRF1 IRF2BP2 IRF3 IRF4 IRF5 IRF8 IRX1 ITGA1 ITGA2 ITGA4 ITGA5 ITGA6 ITGAL ITGAM ITGAV ITGAX ITGB1 ITGB2 ITGB3 ITLN1 ITPA JAK1 JAK2 JAK3 JAM3 JAZF1 JPH1 JUN KCNA5 KCND2 KCND3 KCNE1 KCNE2 KCNH2 KCNIP2 KCNJ11 KCNJ2 KCNJ3 KCNJ4 KCNJ5 KCNJ8 KCNK1 KCNQ1 KIF5A KIR2DL1 KIR2DL2 KIR2DL3 KIR2DS2 KIT KITLG KLF12 KLHL23 KLHL31 KLRB1 KLRC1 KLRC2 KLRD1 KLRK1 KRT18 KRT5 LACC1 LAG3 LAIR1 LBH LBP LBR LCE3B LCE3C LCN2 LDB3 LDHAL6A LDLR LECT2 LEP LEPR LGALS1 LGALS2 LGALS3 LGALS8 LGALS9 LHX2 LIF LILRB1 LILRB3 LIN54 LMOD2 LOC102723407 LPA LPAR1 LPCAT4 LPIN2 LPL LPXN LRBA LRP1 LRP5 LRRC15 LRRC2 LRRK2 LSM2 LSP1 LTA LTA4H LTB LTB4R LTBR LTC4S LTF LY6E LY96 MAB21L2 MACIR MAFB MALT1 MAN2B1 MAP2K3 MAP2K4 MAP2K6 MAP2K7 MAP3K1 MAP3K14 MAP3K2 MAP3K7 MAPK1 MAPK10 MAPK12 MAPK13 MAPK3 MAPK8 MAPK9 MAPKAPK2 MAPKAPK5 MARCKS MATN1 MBL2 MBP MC4R MCL1 MDH2 MECP2 MEFV MGARP MICA MICB MLF1 MMEL1 MMP1 MMP10 MMP11 MMP13 MMP14 MMP15 MMP16 MMP17 MMP19 MMP20 MMP3 MMP7 MMP8 MMP9 MPC1 MPIG6B MPP7 MRAP MS4A1 MSH5 MSN MTFMT MTHFD1 MTHFD1L MTHFR MTHFS MTOR MTR MTRR MUC1 MUC5B MVK MVP MYC MYD88 MYF6 MYOM2 MYOT MYPN NAGLU NAMPT NAT2 NCF1 NCF2 NCF4 NCR3LG1 NFATC1 NFE2L2 NFKB1 NFKB2 NFKBIB NFKBIE NFKBIL1 NGF NGFR NLRC4 NLRP1 NLRP12 NLRP3 NOD1 NOD2 NOTCH1 NOTCH4 NPPB NPSR1 NPY NR3C1 NR4A2 NR4A3 NRP1 NT5E NTAN1 NTRK1 OLAH OLIG3 OPRD1 OSCAR OSM P2RX7 P4HA2 PADI2 PADI4 PADI6 PALMD PANK1 PAPSS1 PARN PC PCK1 PCSK2 PDCD1 PDE2A PDE4A PDE4B PDE4D PDGFB PDGFRB PECAM1 PF4 PFKM PGAM1 PGAM2 PGM1 PHF19 PHRF1 PHTF1 PIK3CD PIK3R1 PIP4K2C PKIA PLA2G2A PLA2G4B PLA2G7 PLAAT1 PLAT PLAUR PLB1 PLCL2 PLD4 PLEK PLN PLPP5 PLXNC1 POLH POMC PON1 POU3F1 PPBP PPIA PPP1CA PPP1CB PPP1CC PPP1R12B PPP3CA PRDM1 PRDX5 PRF1 PRG4 PRKAA2 PRKAG3 PRKAR1A PRKCB PRKCH PRKCQ PRKG1 PRL PROCR PRRC2A PRSS2 PRTN3 PRXL2B PSG5 PSMB8 PSMB9 PSORS1C1 PSTPIP1 PTEN PTGIS PTGS2 PTH PTHLH PTK2B PTPN11 PTPN12 PTPN2 PTPN22 PTX3 PXK PYCARD QPCT RAB27A RAB8A RAC1 RAC2 RAD51B RAG1 RAG2 RAP2A RARRES2 RASGRP1 RBFOX1 RBP4 RBPJ RCAN1 REEP1 REL RELB RELN RETN RFC1 RGMB RHOA RIPK1 RIPK2 RNASE3 RNASEH2B RNF150 RNGTT RNPC3 RO60 RORC RPA3 RPLP1 RPS6KA4 RRM2 RSBN1 RTKN2 RUNX1 RUNX2 RYR2 S100A12 S100A4 S100A8 S100A9 SAA1 SAA2 SAA4 SAAL1 SALL3 SAMHD1 SAP30L SCN10A SCN1B SCN5A SDC1 SDC3 SDF2L1 SEC22C SELE SELL SELP SEMA3C SEMA4D SERPINA1 SERPINA3 SERPINC1 SERPINH1 SFTPD SGPL1 SH2B3 SH2D1A SHC3 SHH SHMT1 SIAE SIGLEC1 SIRT1 SKIL SLAMF1 SLAMF6 SLAMF7 SLAMF8 SLC11A1 SLC17A5 SLC19A1 SLC22A4 SLC22A5 SLC22A6 SLC22A8 SLC25A11 SLC25A12 SLC2A2 SLC2A3 SLC2A9 SLC36A2 SLC40A1 SLC46A1 SLC4A4 SLC6A14 SLC7A10 SLC8A1 SMAD2 SMAD3 SMS SNRPN SNTA1 SNTB1 SNTB2 SNX10 SOCS1 SOCS3 SOD1 SOD2 SOD3 SOST SOX9 SPARC SPHK1 SPP1 SPRED2 SPTAN1 SQSTM1 SRF SSB ST6GALNAC5 STAT1 STAT3 STAT4 STAT5A STAT5B STAT6 STEAP4 STING1 STK4 STS SULT1A1 SULT1A3 SULT1E1 SULT2A1 SUMO1 SUMO4 SUOX SUPT20H SYNGR1 SYNPO SYVN1 TAB1 TAB2 TAC1 TAC3 TACC2 TACR3 TAGAP TAP1 TAP2 TAPBP TAT TBX1 TBX21 TCF3 TCN1 TEC TEK TF TFPI2 TFR2 TFRC TGFA TGFB1 TGFB2 TGFB3 TGFBR1 TGFBR2 TGIF1 THBD THBS1 THPO TIA1 TIE1 TIMELESS TIMP1 TIMP2 TIMP3 TIRAP TLE3 TLR1 TLR2 TLR3 TLR4 TLR5 TLR6 TLR7 TLR8 TLR9 TMEM45A TMPO TMSB4X TNC TNF TNFAIP2 TNFAIP3 TNFAIP6 TNFRSF10A TNFRSF10B TNFRSF11A TNFRSF11B TNFRSF12A TNFRSF13B TNFRSF13C TNFRSF14 TNFRSF17 TNFRSF18 TNFRSF1A TNFRSF1B TNFRSF25 TNFRSF4 TNFRSF6B TNFRSF8 TNFRSF9 TNFSF10 TNFSF11 TNFSF12 TNFSF13 TNFSF13B TNFSF14 TNFSF15 TNFSF4 TNIP1 TNPO3 TNXB TP63 TPI1 TPM1 TPM2 TPM4 TPO TPRN TRAF1 TRAF2 TRAF3IP2 TRAF6 TRB TRD TRDN TREM1 TREX1 TRIM21 TRIM54 TRIP11 TRPV4 TSBP1 TSLP TSPO TTC7A TTN TXN TXNDC5 TXNIP TXNRD1 TYK2 TYRO3 U2AF1 UBA1 UBASH3A UBE2L3 UCMA UGDH UGT1A1 UGT1A10 UGT1A3 UGT1A6 UGT1A8 UGT1A9 UGT2B15 UGT2B4 UGT2B7 UNC13D USH2A USP50 VAV1 VCAM1 VDR VEGFC VIM VIP VIPR1 VMO1 VRK3 VTCN1 VTN VWF WARS1 WAS WDFY4 WIPF1 WNT1 WNT5A XBP1 XIAP XIRP2 XRCC1 YDJC YKT6 YWHAH YY1 ZAP70 ZBTB25 ZEB1 ZFP36 ZNF175 ZNF334 ZNF354A ZNF774

Column: mmc4.xlsx-supplementary_table_3-The_intersection_of_the_first_two
Genes (141): ABCB1 ABCC1 ABCG2 ACE ADORA2A ADORA3 AHR AKR1B1 AKR1C3 AKT1 ALOX12 ALOX15 ALOX5 ALPL ANPEP AOC1 AR AXL BCL2 BCL2L1 BRAF CA2 CASP1 CASP3 CBR1 CCR2 CDK2 CDK6 CFTR CHRNA4 CHRNA7 CNR1 COMT CTSB CTSG CXCL8 CXCR1 CYP19A1 CYP1A2 CYP2A6 CYP2C19 CYP3A4 DHODH DPP4 DRD1 DUSP1 EGFR ELANE EPHX2 ERBB2 ESR1 ESR2 ESRRA F2 FBP1 FLT3 GRK2 HDAC4 HIF1A HMGCR HRH2 HRH4 HSD11B1 HSP90AA1 HTR1A HTR2A IGF1R JAK2 JAK3 KDR KMO LCK MAOA MAP3K8 MAPK14 MB MDM2 MET MIF MMP12 MMP13 MMP2 MMP3 MMP8 MMP9 MPO MTNR1B NEK6 NFKBIA NOS1 NOS2 NOS3 OPRM1 PARP1 PGF PGR PIK3CG PLA2G10 PLA2G1B PLA2G2A PLA2G4A PLAU PLG PNMT PNP PPARA PPARG PRKCD PTGER4 PTGES PTGS1 PTGS2 PTK2 PTPRC QDPR RELA ROCK2 S1PR1 SERPINE1 SHBG SLC22A12 SLC37A4 SLC6A2 SLC6A3 SLC6A4 SLCO1B1 SRC SYK TACR1 TBXAS1 TERT TGM2 TH TP53 TPMT TRPV1 TTR TYMS TYR VEGFA XDH
